Paper: PMC11061849
Source: Rummagene, which extracts columns of genes from supplementary tables. Genes are given as human symbols even where the study used another organism, and not in the table's order.

Column: ADB-29-e13383.nxml-TABLE_2-GENE_NAME
Genes (10): CBFA2T2, CNOT1, DPY30, FAM174A, HERC3, NDUFS3, NMUR2, PUM1, TBC1D5, TPX2

Column: ADB-29-e13383-s001.docx-0-GENE_NAME
Genes (51): ANKRD11, ARFIP1, ASAH2, ATF7IP, CBFA2T2, CCDC70, CDC27, CHRNA2, CNOT1, CUL4A, DMAC2, DPY30, EFR3B, EPDR1, ERICH1, FAM174A, FCHSD2, GPR45, GRIK2, HERC3, HSPBP1, ICAM3, INPP5A, IPO7, LDHA, MAPK8, MCC, MINDY3, MRTFB, NCOA2, NDUFS3, NFYC, NMUR2, NPVF, NR3C1, NUDT17, PDCL3, PKNOX1, PPP6R3, PUM1, RFXAP, RWDD1, SHANK2, TBC1D5, TPX2, TTC19, TUBA8, ZBTB20, ZC3H13, ZDHHC20, ZSCAN20

Column: ADB-29-e13383-s001.docx-1-GENE_NAME
Genes (14): ASAH2, C9orf153, CHMP2A, CNOT1, MCC, NDUFS3, SETD1A, SHANK2, TBC1D5, TSC22D1, VAX1, VEGFA, WSCD2, ZSCAN20
